Paper: PMC12518634
Gene lists read by software from the paper's tables and supplementary files (Rummagene). Names were converted to human gene symbols, whatever the organism studied; row order is not kept.

Column: 41392_2025_2443_MOESM2_ESM.xlsx-Table_S6_MS_identification-Unnamed_3
Genes (847): AACS, ABCB7, ABCD1, ABCE1, ABCF1, ABCF2, ABCF3, ACAD9, ACBD3, ACIN1, ACLY, ACO2, ACSL1, ACSL3, ACTC1, ACTG1, ACTN1, ACTN4, ACTR2, ADAR, ADNP, AFG3L2, AGPS, AHCYL1, AHNAK, AIFM1, AKAP12, AKAP8L, ALCAM, ALDH16A1, ALDH18A1, ALDOA, AMPD2, ANAPC7, ANKHD1, ANXA6, AP3B1, APEH, API5, APPL1, APRT, ARCN1, ARHGDIB, ARHGEF16, ARID3A, ARIH1, ARNT, ASPSCR1, ATAD3A, ATAD3B, ATIC, ATP1A1, ATP2A2, ATP5F1A, ATP6AP1, ATP6V1A, ATXN2, ATXN2L, AZGP1, BAG3, BAIAP2L1, BASP1, BAZ2A, BCLAF1, BICD2, BRD3, C1QBP, CALM3, CALML5, CALR, CAMSAP3, CAND1, CANX, CAPG, CAPN1, CAPRIN1, CARM1, CARS1, CASP14, CAT, CBS, CCAR1, CCAR2, CCDC47, CCT2, CCT4, CCT5, CCT6A, CCT7, CCT8, CD44, CDC45, CDC73, CDK16, CENPB, CEP170, CERT1, CFL1, CHAF1B, CHAMP1, CHD4, CKAP4, CKAP5, CLINT1, CLPB, CLPTM1, CLTC, CNOT1, CNOT4, COASY, COG3, COIL, COLGALT1, COPA, COPB1, COPB2, COPG2, CORO1B, CORO1C, CPNE1, CPNE3, CPSF3, CPSF6, CPT2, CSDE1, CSE1L, CST6, CSTA, CSTF3, CTNNAL1, CTNNB1, CTNNBL1, CTPS1, CUL1, CUL2, CUL3, CUL4B, CUL5, CWF19L1, CYFIP1, CYRIB, DBN1, DCD, DCP1A, DDX1, DDX17, DDX18, DDX21, DDX23, DDX27, DDX3X, DDX46, DDX5, DDX50, DDX52, DDX54, DDX56, DEFA3, DHX15, DHX38, DHX40, DHX57, DHX9, DIS3, DLAT, DNAAF5, DNAJC10, DNAJC2, DNM1L, DNTTIP2, DPP9, DPYD, DPYSL2, DPYSL3, DSC1, DSG1, DSG2, DSP, DUT, DYNC1H1, DYNC1I2, EEF1G, EEF2, EEFSEC, EFCAB13, EHD4, EHMT1, EIF2A, EIF2AK2, EIF2B5, EIF2D, EIF2S2, EIF3A, EIF3B, EIF3C, EIF3D, EIF3L, EIF4B, EIF4G1, EIF5B, ELAC2, ELP3, EML4, ENAH, ENO1, EPB41, EPB41L2, EPN1, EPPK1, EPRS1, EPS15L1, ERMP1, ERO1A, ESF1, ESYT1, ETFA, EWSR1, EXOC5, EXOC6B, EXOC7, EXOC8, EXOSC10, EXT2, EZR, FABP5, FAF1, FAM120A, FARSB, FASN, FASTKD5, FAXDC2, FERMT2, FERMT3, FGA, FGB, FIGNL1, FIP1L1, FKBP4, FLNA, FLNB, FLNC, FSCN1, FUBP3, FXR1, FXR2, G3BP1, G3BP2, GALNT2, GALNT7, GAN, GAPDH, GAPVD1, GARS1, GART, GATAD2A, GATAD2B, GBE1, GCN1, GDI1, GEMIN5, GFM1, GFPT1, GGA1, GIGYF2, GLYR1, GNE, GNL1, GNL3, GNS, GOLIM4, GPAT3, GPD2, GPHN, GPSM1, GPSM2, GRK2, GSN, GSPT1, GTF2F1, GTF2I, GTF3C5, GTPBP1, GTPBP4, H1-2, H1-4, H2AC11, H2BC26, H3-3B, H4C8, HAUS3, HAUS5, HBS1L, HCFC1, HDAC1, HDAC2, HDGFL2, HDLBP, HEATR3, HELLS, HGS, HIC2, HLA-A, HM13, HNRNPA1, HNRNPA2B1, HNRNPA3, HNRNPC, HNRNPK, HNRNPL, HNRNPLL, HNRNPM, HNRNPR, HNRNPU, HNRNPUL1, HP1BP3, HSD17B4, HSP90AA1, HSP90AB1, HSP90B1, HSPA1A, HSPA5, HSPA8, HSPA9, HSPD1, HSPE1, HSPH1, HYOU1, IARS1, IGF2BP1, IGF2BP2, IGF2BP3, IK, ILF3, IMMT, ING5, INTS13, IPO7, IQCB1, IQGAP1, IRAK1, IRF2BP2, IRS2, ISYNA1, JUP, KARS1, KAT7, KATNAL2, KDM3B, KHSRP, KIF11, KIF22, KIF2A, KIF3A, KIF5B, KIFBP, KIFC1, KLC1, KLC2, KLC4, KPNA4, KPNB1, KTN1, L3MBTL3, LARP1, LARP4, LARP4B, LARS1, LARS2, LCP1, LDHA, LDHB, LETM1, LGALS7, LIG1, LIG3, LIMA1, LIMD1, LMNA, LMNB1, LMNB2, LONP1, LRCH2, LRPPRC, LRRC40, LRRC41, LRRC47, LRSAM1, LRWD1, LSG1, LTA4H, LUC7L3, MAD1L1, MAGED1, MAGED2, MALT1, MAOA, MAP1B, MAP4, MARCKS, MARS1, MATR3, MCCC2, MCM2, MCM3, MCM4, MCM5, MCM6, MCM7, MCMBP, ME1, ME2, MED17, MEN1, METTL3, MFAP1, MIOS, MIPEP, MKI67, MMUT, MOGS, MPO, MPP7, MRE11, MSN, MTA1, MTA2, MTHFD1, MTIF2, MUS81, MYH10, MYH7, MYH9, MYL12A, MYL6, MYO6, NAA15, NAE1, NAP1L4, NARS1, NASP, NAT10, NBN, NCAPH2, NCBP3, NCDN, NCKAP1, NCLN, NDC1, NDC80, NDUFS1, NECTIN2, NEDD1, NELFB, NES, NFXL1, NHLRC2, NIBAN2, NKRF, NLRP3, NMT1, NNT, NOC2L, NOC3L, NOL10, NOLC1, NONO, NOP2, NOP56, NOP58, NPLOC4, NPM1, NR3C1, NRBP1, NSF, NSUN2, NUB1, NUCLEOLIN, NUP107, NUP214, NUP85, NUP88, NUP93, NXF1, OGFR, OLA1, OPA1, ORC2, ORC3, OSBP, OSBPL11, P3H1, P4HA1, P4HA2, P4HB, PA2G4, PABPC1, PABPC4, PACSIN2, PAF1, PAK1, PAK2, PAK4, PALD1, PALLD, PALM2AKAP2, PANK4, PAPOLA, PAPSS1, PAPSS2, PARD3, PARN, PARP1, PATL1, PCBP2, PCDHGC4, PCK1, PCK2, PDCD6IP, PDIA3, PDIA4, PDLIM5, PDXDC1, PES1, PFKL, PFKM, PFKP, PFN1, PGM1, PGM2, PGM3, PHB1, PHGDH, PICALM, PIGS, PKM, PKN2, PKP2, PKP3, PLAA, PLEC, PLK1, PLOD2, PLOD3, PLS1, PLS3, PLXNB2, PNKP, PNN, PNPT1, POGZ, POR, POU2F1, PPIL4, PPM1G, PPP1R12A, PPP1R9B, PPP2R5D, PRC1, PRCC, PRDX1, PRDX4, PRDX6, PREP, PREPL, PRKAA1, PRKCD, PRKCSH, PRMT5, PRPF40A, PRPF6, PRPH, PRRC2C, PRSS3, PRTN3, PSMC2, PSMD1, PSPC1, PTCD3, PTMA, PTPN11, PTPRF, PUF60, PUM1, PVR, PWP1, PYGB, PYGL, QARS1, QRICH1, QSOX2, RAB11FIP1, RAB33A, RAB3GAP2, RABGGTA, RABL6, RACGAP1, RAD23B, RAI14, RAN, RANBP10, RANBP2, RANBP3, RANBP9, RANGAP1, RAP1B, RARS1, RAVER1, RBBP6, RBM10, RBM14, RBM15, RBM26, RBM28, RBM39, RBMX, RCC2, RCN1, RDX, RECQL, REPIN1, REPS1, RETREG3, RFC1, RHOT2, RIC8A, RIF1, RMDN3, RNF214, RNGTT, RNPEP, RO60, RPA1, RPL23A, RPL29, RPL3, RPL4, RPL5, RPL6, RPL7A, RPL9, RPLP2, RPN1, RPS15A, RPS18, RPS27A, RPS3, RPS3A, RPS4X, RPS6KA1, RPS6KA3, RPS6KB1, RPS8, RRBP1, RREB1, RRM1, RRP1B, RSF1, RSL1D1, RSRC2, RTF1, S100A6, S100A8, S100A9, SACK1D, SACM1L, SAFB2, SAMD1, SAMHD1, SART1, SART3, SBSN, SCARB2, SDAD1, SEC16A, SEC23A, SEC24C, SEC63, SEPTIN9, SF1, SF3A1, SF3A2, SF3B1, SF3B2, SFPQ, SHKBP1, SHOC2, SHTN1, SIN3A, SLAIN2, SLC1A5, SLC25A12, SLC25A13, SLC25A3, SLC3A2, SLC7A5, SLK, SLTM, SMARCA4, SMC1A, SMPD4, SNRNP200, SNRNP70, SNW1, SNX1, SNX18, SNX2, SNX27, SNX9, SOD2, SPAG9, SPTAN1, SPTBN1, SRP68, SRP72, SRPK1, SRPRA, SRRM2, SRRT, SRSF2, SRSF4, SSRP1, STAM2, STAT1, STAT3, STAT5A, STIM1, STIP1, STRBP, STRN4, STXBP1, STXBP3, SUMO3, SUN1, SUN2, SUPT16H, SUPV3L1, SURF6, SWAP70, SYVN1, TAF15, TAGLN2, TAP1, TARS2, TBC1D15, TBC1D24, TBK1, TBL3, TCOF1, TCP1, TENT4B, TEX10, TFIP11, TFRC, TGM3, THOC1, THOC5, THOP1, THRAP3, THUMPD3, TJP1, TJP2, TKFC, TKT, TLE1, TLN1, TMEM209, TMPO, TMSB10, TMSB4X, TMTC3, TNPO1, TOE1, TOMM70, TOP1, TOP2A, TOR1AIP2, TOX4, TPI1, TPM3, TPM4, TPR, TRAFD1, TRAP1, TRIM25, TRIM28, TRIM32, TRIM33, TRIM9, TRMT1L, TRMT6, TTLL12, TUBA1B, TUBA4A, TUBB, TUBB4B, TWNK, TXLNG, TXNRD1, UAP1, UBA1, UBAP2L, UBQLN1, UBTF, UBXN7, UCKL1, UFL1, UNC45A, UQCRB, USP14, USP39, USP47, UTP14A, UTP18, UTS2, VCP, VCPIP1, VIM, VPS35, VPS45, VPS51, WDR1, WDR26, WDR36, WDR43, WDR48, WDR70, WRNIP1, XRCC5, XRCC6, YAP1, YARS1, YBX1, YBX3, YME1L1, YTHDC1, YTHDF2, YWHAE, YWHAZ, YY1, ZC3H14, ZC3H15, ZC3HAV1, ZFR, ZNF280C, ZNF326, ZNF598, ZYX

Column: 41392_2025_2443_MOESM2_ESM.xlsx-Table_S12_qPCR_primers-Supplementary_Table_12_qPCR_primers
Genes (21): ARID4A, BCL6, CBFA2T2, DNAJB1, FOSB, ING1, JARID2, LHCGR, MXD1, NFIA, PER1, PFKFB1, PFKL, PFKM, PFKP, PURB, ZFP36, ZNF136, ZNF557, ZNF778, ZNF79
